Paper: PMC3911967
Source: Rummagene, which extracts columns of genes from supplementary tables. Genes are given as human symbols even where the study used another organism, and not in the table's order.

Column: 2047-783X-18-62.pdf-2-Term
Genes (10): TARDBP, NPM1, SRSF9, CBX3, PRPF8, FNTB, OAZ1, SLC25A3, RPS5, CYP2A6
